Gene lists read by software from the paper's tables and supplementary files (Rummagene). Names were converted to human gene symbols, whatever the organism studied; row order is not kept.

Genes (20): BNIP3, CD300A, CYTIP, GPR183, HSP90B1, HSPA5, MKNK2, MT-ATP6, MT-CO1, MT-CO2, MT-CO3, MT-CYB, MT-ND1, MT-ND2, P4HA1, PFKFB3, RNASET2, RPS25, TNFRSF13C, TXNDC5
Column: ppat.1013694.s002.xlsx-Top_20_PC1_genes-Gene

Paper: PMC12626287
